Paper: PMC11923910
Source: Rummagene, which extracts columns of genes from supplementary tables. Genes are given as human symbols even where the study used another organism, and not in the table's order.

Column: ADVS-12-2412580.nxml-Table_1-Gene
Genes (5): TMEM150A, RNF181, GGCX, VAMP8, TCF7L1

Column: ADVS-12-2412580-s001.pdf-0-Gene
Genes (11): BAG6, PSORS1C1, POLR1H, GTF2H4, ATP6V1G2, MSH5, ZFP57, POU5F1, HLA-DMA, ZNF311, HLA-G

Column: ADVS-12-2412580-s001.pdf-2-Unnamed_0
Genes (5): RNF181, VAMP5, VAMP8, GGCX, TMEM150A

Column: ADVS-12-2412580-s001.pdf-3-Gene
Genes (6): RNF181, GGCX, TCF7L1, VAMP8, TMEM150A, VAMP5

Column: ADVS-12-2412580-s001.pdf-49-Gene
Genes (13): TRIM39, NRM, GABBR1, ZDHHC11B, ABCF1, VAMP8, MICB, IMMT, TRIM26, TRIM27, TGOLN2, TUBB, GNL1

Column: ADVS-12-2412580-s001.pdf-54-Row_names
Genes (39): ATF3, COL6A3, INSL4, IL6, SH2D6, COL2A1, CCL20, INHBE, ROS1, AREG, IL21R, RSPO2, CRYAB, CXCL8, TCIM, F7, INHBA, EDN1, TTYH1, TEX19, SLC6A20, PRAP1, MMP13, NEDD9, FLNC, KRT34, KLRC4, NPR1, MFAP4, PRSS56, RSPO3, FGF21, AQP6, C11orf96, CGA, RGS16, ANKRD1, NTS, FAM186B

Column: ADVS-12-2412580-s001.pdf-55-TSPAN8
Genes (45): SPRR2D, SOD2, CPS1, CES1, P2RY6, SPP1, RRAD, CLIC5, AKR1C2, PTGS2, ZBTB32, FABP3, KLRK1, DUSP2, ADM2, GPR156, ARC, MPZ, BMPER, DDIT3, SGK1, WNT10B, CHAC1, HOXB9, NR4A1, BMP2, IGF2, DQX1, ALPI, ACSBG1, CREB5, BBC3, NPC1L1, TAGLN, FN1, IFI27, DNAH3, IFNL1, JSRP1, KLRC2, CX3CL1, RPS29, GANAB, PLXNA4, QRFP

Column: ADVS-12-2412580-s001.pdf-56-MCOLN3
Genes (45): DIO2, RHEBL1, PI16, COL4A1, SYNE4, ZNF616, MGAT2, HLA-B, H2BC11, SLC7A2, SVEP1, RPS21, ZNF134, TCN1, RPLP1, PCSK9, NECTIN4, CYP51A1, DCAF4L1, IQCN, BAMBI, FOXP4, ZBED8, TPM4, VGF, NFKBIZ, FLRT2, NR4A2, SESN2, NTN1, COL1A1, FLRT3, KLHDC3, C1S, SMOC1, MRPL53, SLC27A5, CCDC17, PDGFRB, PMAIP1, RPS12, DACT2, RPIA, EPHA4, RASD1

Column: ADVS-12-2412580-s001.pdf-57-AP1M2
Genes (45): ZNF544, DIP2C, ID3, CLDN15, IER2, DENND5A, PLCG2, VASN, LONP1, LYPD6, CSRNP1, LAMA4, S100P, PGBD5, VANGL2, LRRC37A, DHRS2, IFI6, PODXL2, GPATCH3, ECI1, KLF4, DUSP8, PSAT1, INSIG1, ADM5, JOSD2, LMTK3, KCP, SP8, BICD2, SPRN, ISG15, COL7A1, ACVRL1, DDAH2, CDK14, STK40, GPR3, NPM3, GDF15, KCNJ12, GADD45G, MAPK13, CHST14

Column: ADVS-12-2412580-s001.pdf-58-FAM83E
Genes (45): CNPPD1, POLR2C, LPCAT1, USP18, PLEKHJ1, HDAC9, RGS3, PERP, DHX58, PSMC3, RXRB, ZFYVE21, CENPW, ZCCHC2, OGFR, CHRNA9, APOL1, DDN, GABARAPL1, ACO2, ZCCHC3, ZBTB42, MESD, SIAH2, PCNX3, AUP1, BRF2, FRAT2, KAZALD1, OTUD1, ZSCAN29, RHBDD3, SDF2L1, PHF5A, KIAA0319, SERPINI1, PRMT6, POLR1H, NOSIP, ATF4, ZNF84, ARID3A, TSPAN9, NAB2, R3HCC1

Column: ADVS-12-2412580-s001.pdf-59-TMED9
Genes (45): NAT14, GRAMD1C, HMGCS1, CORO6, EGLN2, PTGER4, CSDC2, PLAU, ATP6V0E2, NPHP1, SEC14L2, SLC47A2, EVI2B, RPL26L1, SCART1, PHGDH, DUSP16, CD300C, TGM2, PLCH2, CORO2B, MCRIP2, TRNP1, SNCB, CYP2E1, SLC45A1, CTSS, LSM7, FRRS1, DNASE1, ZW10, SBK1, CSF1, ELK3, ALDH3A1, MZT1, GPX2, VAMP8, SCAMP5, BEST3, NDUFAF8, IL33R, GRB10, TMEM158, HEPHL1

Column: ADVS-12-2412580-s001.pdf-60-NT5E
Genes (45): ALDH1A3, IFITM10, LHX1, C3orf18, NUDT18, KRT13, SLC66A3, CAPN5, DNAH5, TGFB1I1, ARPIN, IL1B, MMP1, VAMP5, EI24, DPEP1, PKIA, BHLHE41, IRF5, FBLN5, CRAT, MMP28, TMCC3, FHAD1, PKDCC, SLC44A3, SULT2B1, ABCA3, SUSD2, GGT5, IGF2BP2, TRPV4, IQCK, MALL, ANGPTL4, NAV1, LIMA1, FKBP7, CDK5R2, PHOSPHO1, GM2A, CYSRT1, ZNF117, MBOAT2, HCAR2

Column: ADVS-12-2412580-s001.pdf-61-ZBTB47
Genes (45): LOXL4, SH3BGRL3, RASSF6, GNG12, LIFR, NIPAL2, LDLRAP1, REEP6, LOXL2, MAP3K12, PIGB, HMGA1, RAB40B, FOXQ1, LTBP2, TMCO4, CAV1, DENND6A, EPOR, NRGN, CCDC136, ANTXR2, EHF, RGL1, TTC22, SLC16A5, MYO15B, NAV3, DAB2, APOBEC3C, CDK19, NLGN2, HOXA1, HMGA2, ANXA2, SPRED3, PTP4A3, MECOM, SPOCD1, FBLIM1, GPAT3, KIAA0040, ASPH, ARL4C, CNOT11

Column: ADVS-12-2412580-s001.pdf-62-NPAS2
Genes (45): GRAMD1B, LGALS9, HR, ICA1L, CD59, CDC42, LHX2, KRT5, TNFSF14, ARHGAP31, SHISA4, ATP6V1B1, MEGF6, KDM1A, ADORA1, VSIG10, HIVEP3, IL22RA1, EML6, LDAH, SLC25A45, VSIR, CDH13, KIF3A, ALPP, C1QL1, ZNF487, LRRFIP2, OAF, FAM171B, SECISBP2L, ARHGAP18, TSPAN10, IFT46, SEMA4F, RNF182, IDNK, SMPDL3B, FTH1, CYP4V2, WWTR1, DAGLA, KRT19, IDH2, FAM20C

Column: ADVS-12-2412580-s001.pdf-63-ACTN4
Genes (40): SNRNP27, CDCP1, PARVA, NABP1, SNPH, ARL8B, POPDC3, AIF1L, FUT8, PRXL2A, KRT80, NRP1, HYCC1, VMA22, WDR97, SOS2, CAVIN2, GPR137B, NEK3, TRIM62, RIN1, UBASH3B, ITGA3, ZFYVE28, ECM1, CABLES2, ADGRB2, FAM117A, TPMT, HOXA5, SOX7, DKK1, DMTN, ABCC3, MYO5C, SCD5, TSPAN5, EVC, ST6GALNAC1, KLF12

Column: ADVS-12-2412580-s001.pdf-115-Gene
Genes (22): HLA-DPA1, TRIM31, HLA-A, SEPTIN1, UQCC2, ESYT2, PSORS1C1, C4A, NOL8, VARS2, NFKBIL1, TTLL9, PPP1R11, MTMR12, GALT, ABCF1, HLA-DRB5, HLA-DRB1, GGCX, PRRT1, INO80E, YPEL3
